Paper: PMC7266300
Gene lists read by software from the paper's tables and supplementary files (Rummagene). Names were converted to human gene symbols, whatever the organism studied; row order is not kept.

Column: pone.0234078.s005.xlsx-RNA_sequ-Name
Caption: (XLSX)  Click here for additional data file
Genes (2049): CTXN1 HGSNAT PDLIM2 PTGER4 ACSF2 PREP C1orf56 SEMA3B COQ3 L1CAM PLA2R1 MTO1 MIB2 PPARD GRB7 PRMT5 MYO3A NFATC4 ACBD3 SMPD2 ACHE SLC18B1 AMOT ZNF311 ALCAM ODAD3 PAPSS2 CXCL1 GSG1 LRP1 TMC5 CDC42BPG OASL SGK1 MDK LRCH2 THSD1 POF1B CHD5 CREB3L1 KCND3 AK5 HOATZ IL12RB2 C17orf75 FRMPD3 EHMT1 THSD4 KAZALD1 COMP CLYBL HSD17B14 AKR1C2 BTC IER3 CDAN1 TUBGCP5 LRATD2 MMP24 MAN1C1 GTF2IRD1 LRRC27 TUBA1A RTKN NPHP1 WDR1 MICU1 KIR2DL4 GMPPA CARNS1 DSE SMAD9 SHANK2 MAGED2 KRT16 DMRTA2 TRAPPC2L TMEM145 CPEB4 RHBDL2 SLC5A11 CTAGE4 CD59 TMOD3 ADAMTS1 UGT8 JUP RUMY2 CGN DTX3 MRPL52 BMERB1 WIPI1 PLK2 CPT1C DMRT2 YPEL2 ITGB5 HNF4G GSDMC FOXD4 CREG1 ARFGAP1 KASH5 TMEM91 BNC1 FJX1 CDC6 ZBTB1 TNFRSF10C KRT81 VEPH1 EREG EPHX4 ZMYND11 TAP1 TNFAIP3 JCAD SEZ6L2 ZNF613 MRTFA ROR1 PPFIBP1 SH2D5 BEGAIN GDI1 PAPPA2 TLNRD1 SPAG16 RAB26 AARSD1 CFAP74 ABCA13 TCF4 INPP4B IL32 FAS DEFB134 HOXB8 HMGA1 CA2 APEH SLC4A4 CPNE7 CEP57L1 IFITM10 TDP1 NPB CNTNAP1 DPYSL5 AFG2B CTSA ZDHHC18 STON1-GTF2A1L ZNF300 BMP7 FBXW8 ULK4 ERV3-1 ALDH8A1 CCNG2 KRCC1 RAB18 LYPD3 NLRP3 DENND5B COL27A1 RARG GBP3 BET1 SLC1A4 FBXL13 CAVIN1 VAV1 ANXA1 KISS1 NFKBIA CSPG4 GTF3C6 DENND2D RIMS2 AHNAK CUX2 SLC25A20 PRB3 SLC1A1 AQP11 CLPTM1L FAXC ROBO4 ACTC1 TULP4 PPP1R35 FNBP1 WASF3 DMPK CD83 MANEA ERMAP PRKACB EDN2 DPP4 ANKRD1 MOSPD1 PPFIA4 GARIN1A TXNDC5 BANF1 SFR1 MX1 RPA4 C1orf116 RNF183 AKR1C1 KRT34 PLAAT3 PLCE1 MAML2 MCM9 SPOCK1 VSTM1 BEX5 CFAP44 OPRL1 DUSP10 MPRIP TGFA LPCAT1 PIP4P2 RAB30 SERINC2 CORO2B SLC16A3 EHD3 APLP1 TNS4 DOCK3 TNXB EPS8L2 LASP1 DDX60 VSIG10 PRSS22 RAMP1 FOXL1 GJB3 AKAP9 CCDC174 LNX2 BRDT RTN1 NUCB2 SYT13 IGFALS AKR1C3 MBNL2 ACACB COG6 SLC5A4 PIK3R3 NNMT PLEK2 USP12 JAZF1 FGF2 PTPN6 KCNG1 RAB3IP CPA4 RPS12 SDR42E1 BOP1 PCOLCE TPBG ATP2A3 OSBPL5 RHPN2 DYNC2I1 EPHA2 FKBP7 GNAI1 GFPT1 TMEM169 OAS2 NKAIN1 NIM1K ZBED2 RDM1 CYP17A1 MIA3 ARAP2 FAM120C SLC16A10 INSYN2A PRICKLE1 TBC1D30 IQANK1 GHDC RASSF4 IL11RA TM6SF2 SPTB SSBP2 ADGRF4 DIS3L TRIM9 ANKRD2 LRRC23 GKN2 CYP4F11 PRUNE2 COL8A1 RAB38 PYCARD ETV4 SPSB1 CEMIP BANK1 PLAU SNTN MAP1A FASTKD4 HLA-DMA AP2B1 WBP1 CD6 BDH2 SQOR ULK1 TMEM164 NICN1 TNNT1 NLRC5 IER3IP1 ARL3 PCDHA3 CSF2RA SLCO1B3 MAPK13 BIRC3 LAMA2 KDELR3 RAB34 LTB HOXC4 PDE6B PTGER2 CTSK ARL1 EFHD1 PAK1IP1 TM4SF1 GXYLT2 MELTF VWA2 UNC5B GAL APLP2 ODC1 TMEM116 IFNAR2 SHC2 MFAP5 CD177 LMOD1 F2RL1 KCNQ5 IL16 GAREM1 GTF2IRD2B ATL1 SHOX2 HSPA12A MUC22 OAT FAM228B NUDT7 AP1M2 HES1 PDLIM3 ACOT4 F2R MORN3 TMEM216 TMEM200C PRRC1 STING1 FCMR TBX3 CBX5 ARMH1 IGFBP2 ILDR2 ZNF501 LRP4 COL15A1 JAKMIP3 KNDC1 CD74 BIRC5 CASP7 GPR85 NXN ZNF333 ADAM12 CFHR1 GSDMD HCLS1 SLPI PPP2R2B LLGL2 CLEC4F H3C2 ZCCHC24 CMPK2 SELENBP1 GPR87 SLC22A3 RIOX1 EML6 PROS1 TRPM4 COPG1 NFASC CFAP299 HMOX2 ARHGAP29 OSBPL10 RNF26 MMP19 MSH4 DNAJC15 GSN H2BC5 POSTN SLC43A1 SOX17 PARD6A CRY1 CADM1 MANSC1 FLRT3 SH3BGRL3 CAPN5 ZNF25 PDE9A LAMB1 PAPPA TBC1D8B IRX3 SOCS6 ICAM4 DLX4 PUDP IKZF3 ATP1A3 RUNX2 TMCC2 RASA4 TMSB4X NFE2L3 KLRF1 CCDC186 SDC1 SYNPO2 CCL28 ZBTB21 ITPKA ARHGAP21 PCSK9 CNTNAP3 MDN1 IFIT3 PRKN ALX1 ZMYND10 HMOX1 FLNB GRB14 CFAP52 CDHR4 PROSER2 LTK PDE6G DSP PCSK1N ZNF862 ZFYVE16 DCLK2 IFI16 UAP1L1 HIF3A TES MISP BMAL1 FA2H SNAPC1 CCSAP CASP4 ZNF22 RBM11 MUC1 EMC9 APBB1IP LHFPL2 APOL6 MANBA SH3YL1 H2AC7 NID2 TNFRSF14 INS-IGF2 PCDHGA7 RBMS3 MAP7 ERO1A MRAS SFMBT2 ADAP1 CIMIP2C GPX1 TENM3 MATN2 GCNT2 LCN2 ARHGAP40 PDGFD ITGA3 FOXO4 MT1B RFLNB IQGAP2 RLN1 DMKN PSMB8 TIAM2 CHRNB1 HCN2 SHISAL2A STAM TSPYL2 APOBEC3G PPM1N HRK PBLD PALM KYNU ALX4 FMNL1 CYP2S1 CYP2C8 BYSL TMEM97 SLC26A2 IL33R CGAS ZNF385B MSLN CD274 RARB KLHL30 PXMP4 MREG SEMA4B NRBP2 ERVMER34-1 DUSP14 CHST9 NOD2 ABCA1 C6orf141 TTLL7 PKHD1L1 CABLES1 FOXC1 ULBP1 ELL3 ZFP3 CHAC2 PIK3AP1 SIGMAR1 COG3 NDUFAF8 SLCO4A1 CDK20 ZEB2 DNER OSBPL6 SIPA1L2 AKT3 CSRP3 LAMA1 LAP3 AGT RBM20 IER5L TSPAN7 APBB3 ZNF396 LMO7 HSH2D AIM2 TESMIN FAM171A1 FOXP1 H4C14 H2BC21 PODNL1 LAT DSC2 PBDC1 ZFYVE28 CDC50B CPLX1 TCFL5 KLRG2 TSPAN18 ENTREP2 VSIR MBD5 ZNF428 SLC37A4 ANO9 POLD1 ARB2A NPR2 LAMC2 AFF3 DMBT1 MXD4 SNTG2 MATN3 PRDM16 TMCC3 CYBRD1 APBB2 CAPG SERPINB4 FTL CEL PDGFB CALB2 CXXC5 ZNF737 CALML6 MEIS3 SHROOM3 RASD2 KLHL24 CDHR1 PLEKHA7 IGFN1 ADAP2 TLE4 PTPRU MAPRE3 RHOB MAGED4B PTPRS ATP10A DIRAS2 PIK3C2B SKIDA1 TEF ZNF462 COA4 GLS2 FANCI DUSP6 BEND4 CFLAR ZNF425 SH3BP1 P2RX6 MXD1 SLAIN1 HS3ST1 AMIGO3 ENPP5 MBOAT1 PLEKHG6 CXCL3 CYP24A1 CATSPERT MYL11 PRSS3 SLC39A5 GTF2IRD2 DENND10 ATP1A2 MT1E NECTIN4 PRKCH PATJ SPTBN2 COPA DBP GJA1 ADRB1 FANK1 ELK3 PCDHB5 GASK1B CISD3 KALRN GJB7 KDM5B ST6GALNAC2 TNNI3 SLC7A5 BRSK1 ALDH2 MYOG TCN1 SH3RF2 EPC1 COASY TMEM98 BCL2L11 CALHM2 HS3ST3B1 XAGE1B LHX2 SYT11 F3 PHYH NDNF RHOD GRPEL1 NLE1 KCNJ11 SHISAL1 PAQR6 PER3 MYO1D CAVIN2 CLMP LRRN4 KCNN1 STAT2 ARNT2 SSBP3 ADAMTS14 TTC21A NFIX GLIPR1 RPS6KA2 KCNG2 FOXJ1 GABRD CPAMD8 BMP3 CCDC154 SART1 PRR5-ARHGAP8 TRIM46 EPAS1 FGB USP53 SFN RTKN2 PJA2 TRIM59 CBLB AKNA NAP1L2 YIPF5 GALNS WDFY1 TBX4 ATP2B4 KLF7 ABCF1 SNED1 NFKB2 FSTL1 GCNT3 TLR1 HYLS1 RGS2 IPO4 UBE2J1 SERPINB7 MYORG OXCT2 CA11 MAGI3 SEC24A PIK3IP1 ISG15 DUSP5 NTN4 METTL3 RNF212B C19orf33 PCBP3 ANKRD13A PDGFRL ALDH3A2 CNKSR1 BCO2 WDR4 ROPN1B F7 HAUS2 COBL COMTD1 PLSCR4 MECOM CYP27A1 EPHA4 PDZD4 AMIGO2 LURAP1L SMOX RPS6KA5 EFTUD2 NTNG2 TLN2 ZNF385A ACOX2 MCF2L SUSD4 SUSD3 ZNF671 MARCKSL1 FHL1 RHOV LOC728392 GLMP CAT NFKBIE S100A12 ASIC3 TRIB2 CHMP4C KIF21B EPHA1 RPF2 H2AC6 NPR1 LIMCH1 APOBEC3B DLX2 TSEN54 EFNB2 ARHGAP24 ENOX1 HSD17B6 MTHFR CTAGE6 HERC3 ARMC12 DCBLD2 HYOU1 STARD10 ETNPPL SNAP25 MMP14 CEP89 ETNK2 TACSTD2 ADRA1D RAB11FIP4 ADAM23 SLC6A8 KCTD19 ENTPD3 SMARCD3 HNF1B CYRIA LINGO3 TRIP13 LAMB2 LXN PRODH ING4 PLA2G6 ACP7 S1PR3 MRC2 SSH3 RPS6KB2 HSPA4L ADARB1 TMEM62 WSCD1 HTR1F TSHZ1 PRR16 COL12A1 LPAR2 APOL1 DLL1 PCDHB13 SYNGAP1 TNC SIGIRR SACK1B CDA ACSM3 ZNF711 SPAG9 ADAMTS13 POU6F1 FAM167A TPST1 TCF24 SEC13 GNPDA1 MROH8 NFKB1 ZNF512 DIXDC1 IRS1 SYNGR2 G0S2 ZSCAN12 RASA4B SCD5 BLOC1S4 ARSK RAB5B LOXL2 VWDE CFAP43 RHBDF2 PLAAT4 UPP1 NR2F1 ASAP3 RCN3 SRSF12 IL1RAP ZNF544 FAM184A DISP1 DNAH1 MAGED4 RHCE CFAP161 TTK IL27RA GNAO1 UQCC3 ID2 C1QTNF6 SUPT16H RNF32 SYNCRIP RAB33B ATG5 VLDLR PDSS2 PARP14 IFI44 DPYSL4 CSGALNACT1 GSDME GLIS3 AMPH ESRP2 CNTFR ZNF883 MICB SLC10A4 PRSS27 CREBRF TMEM14B FOXRED2 CASP10 DAB2 CR1L NOTCH2 ECM1 CA8 STAP2 GAL3ST4 GUCY1A1 XK SH3BGRL2 TARBP1 RPS6KL1 CXADR TMEM8B RTN4RL2 CTTNBP2 FFAR4 DISP3 SORT1 TM4SF19 CDK12 SESN3 COL13A1 PRDM13 SEMA7A NEFM PHF21A PRMT3 BDKRB1 ZIC2 KIF5C PDGFC CAMK4 LOC102724197 CTAGE8 FBLN5 ACBD4 CHRNA5 BHLHE40 SMIM22 SV2A FUT7 DIP2C IL6 SH3BGRL C5 EEF1A2 ISYNA1 BBS9 TPP1 TSHR GNG11 BICDL1 TSNAXIP1 NT5E MAOA ZMIZ1 CACNA1A RUFY1 CALCOCO1 FOXO1 SLC22A23 SLC6A6 NUAK1 SIK1 SPAG1 TCEAL9 GLI3 FGFR2 STAT5A SYNC GCHFR KCNQ1 UAP1 FADD EPCAM SPINDOC GDPD3 NR2F2 SDC2 HSF4 SNAP91 SKAP1 EBF4 EYA4 LHPP TMPRSS3 L3MBTL4 RASGEF1C ENTPD1 FEN1 NECTIN1 PAM KCNE3 GNAZ TCN2 CKB TMEM45A RNF217 NPAS3 ADAMTS6 CXCL14 RAPH1 IGFBP5 SBSN CENATAC BTD CUL4B HMSD ARSJ TTLL1 NELFE CELF2 AHNAK2 ORAI2 RASGEF1A SPTSSA GOLGA3 SLC52A3 GJB2 TMT1B BBOF1 CITED1 CD22 PDXDC1 SHISAL2B VGF ERLN ZSCAN10 TBC1D17 IL15RA STEAP1 KRTAP2-1 CORO6 RIMS3 XAGE1A OTUD1 NSD2 PIWIL4 MAP3K12 AOPEP MXI1 FZD3 CACNA1H C14orf93 MTHFS CFAP70 TFAP2C CPZ KCNH3 ZNF852 ADAM15 ANKRD31 RHOBTB3 DEUP1 SLFN5 SERPINB3 DOC2A TMSB15A ZNF827 SYNPO NEBL SLC2A1 CYP2E1 NR2E3 KCTD14 ZNF560 ZNF347 OSBPL2 BMP6 ADGRA2 TREM1 SUSD2 TNFSF13 PREX1 SYT12 MAP2K3 LPXN ZMYND8 BDNF SLC22A4 NFATC1 ALYREF SMIM43 KCNJ8 HEG1 SH3TC1 MPI STAC3 RYR1 DUSP16 PLXND1 SLC9A9 MOCOS PTPRO SNX14 STRA6 ARHGAP4 SOX4 RAB27B MN1 GPR173 LETM2 CCDC85A SORD PIGS ATXN1 ORC3 ZNF506 RAET1L SPTY2D1 SAMD11 ATF7IP2 TMEM200B KCNH6 NPTXR PLCD4 SCNN1A CLDN11 PLAAT2 STKLD1 HIVEP1 WBP2NL BIRC2 BFSP1 YBX2 ID3 PSMB9 EPN3 LRRK2 SECTM1 MAP10 ATP6V1B1 TRIM47 SMOC1 PCDHGB2 STK11 ITGB2 ABLIM2 ZNF117 GFI1B FBN1 LITAF STMN4 WNT9A RHOF AEN MT3 MYB FANCE IFITM3 ARHGDIB ATP12A FAM135A PCDH1 NUPR1 LGALS8 AGMAT MFSD2A IFT172 HECW2 CCNJL RPIA C11orf91 NR6A1 VTN DENND2B PLCB4 CHL1 MTUS1 SH2D4A ZNF730 COL5A1 ARHGEF3 UGDH FRAS1 ZNF135 CARF LTBP2 WDPCP GMDS CDV3 SERPINA1 PLA2G4A CLDN4 GAS7 TMEM220 ULBP2 ZNF165 ZC3H12A PLEKHA2 UVRAG SLC12A5 IFIH1 AKAP1 GALNT15 NAGS KCNQ3 HBEGF CXCL8 THNSL1 GEM JAKMIP1 ATP1B2 PLD1 MTNR1A CCN2 MAGEH1 C11orf68 RAC3 QSOX1 ZC3H6 AAMDC WIPF3 STARD8 ENO3 EPB41L2 KCNK5 RNF43 GNAS FAM13B COPB2 CCNE1 EFHD2 ZNF565 WNT7A SPINT2 SLC34A2 TMEM132B LDLR VEGFC MAPT PCMTD2 SIAE NCR3LG1 HSPB1 DNAJC12 ANTXR2 P2RY2 ZNF681 RIGI ADGRG1 MAST3 DOCK11 WHRN POPDC3 GLDC HOXD10 RASSF10 NT5DC3 PCSK5 H2AC19 KISS1R TBC1D9 RAB31 SERTAD4 CLCN4 LOXL4 LARGE2 CLDN3 DRC2 EIF4E3 PLIN2 TNIP3 TK1 EHD4 PNPLA7 PLPP5 MT1HL1 PRND STK31 TICAM2 B4GALNT3 SEMA3E ARAP3 CCDC198 WNT7B PLA2G4C HRG ZNF486 FUT5 IL15 LRRC61 TACC3 TRIM74 RMDN2 CAPS CCDC92 FAM162B NSUN7 ASAP2 TNK1 CTIF PDE4D ZNF518B ABLIM3 LYAR PALS1 IQCN ALS2CL NUP62CL BNC2 KCNH1 TERT PNMA2 TMEM45B OAS3 SSC5D ME1 ADRB2 STXBP5 CACNG7 FURIN KANK2 SNAI2 PNP EFR3B SAA1 TNFRSF10D SEC24D DNAAF11 PIK3C2G FAM114A1 NYAP1 GPRC5B TJP1 MAN2A2 CLDN15 KLHL5 COL14A1 CCNC TSPAN9 KLHL29 MGLL TIPE3 ATP5MC1 FBXW10B MYO5C USP2 MAP2K6 PDZK1IP1 MCC KLHDC10 SLC45A1 UNC5A SPINK1 CDYL2 PCDHGB5 C12orf56 ERAP2 ALDH6A1 TLE2 PTTG1IP CDKN1C PDCD2L C20orf141 RBM24 NFKBIZ ITGA6 NCEH1 RFFL PARP3 ST8SIA6 CD70 CCDC181 SMIM14 MYO18B NCF2 TMEM61 KLC3 PDE4B NEU3 C3orf52 HLF SYT15 ASMTL IFIT2 IL6R LIN7B TNFRSF11A CHRNA9 CREB3L2 SLC6A11 OSBP TLR2 IRAK2 SYNE3 CXCL5 ADIRF UGCG IL24 MTSS1 CAST TOB1 PITPNM2 SOX9 ARHGAP23 STAC2 RIBC2 SYT3 TRMT61A ATP9B UBL3 MACO1 SEC14L4 CHST14 AREG TRIB1 YOD1 ABCA4 ARHGAP28 LMO3 OIP5 COCH ITGB4 RNF212 ADRA2C STOM VAMP8 TNFRSF9 FHL2 SEMA6C CMKLR2 NPR3 GRIK2 PGCKA1 TNFRSF10A SLCO1B1 NEO1 LZTS3 RBP7 B3GNT4 EFCC1 LAMB3 CYP1A1 PCYT2 ZAR1 RPL22L1 VAT1L CYP4V2 PRPH ADGRB1 LSR ADCY5 IL18 SEL1L3 ACSL4 PPFIBP2 SLC25A19 TAP2 HYDIN AXL DPAGT1 ARMCX1 WDR97 ARHGEF25 ANP32D NXPH4 IMP3 CACNG4 KRT12 GCNT1 TFPI2 CFH ZBTB20 DLK2 TRAF4 SRR APOBEC3A PIGW ZNRD2 MLLT11 TRANK1 ABHD15 H2AC18 PLPPR2 PCDHGA10 GAB1 SLC13A5 BCL6 WDR43 MRPL11 KRT18 SYCP2 SPRY1 ANXA8 MOB3A KLB FSIP2 HK2 HUNK PKP3 GRPR HACD1 DNAJA4 PEAR1 GATA3 GRAMD4 IDH1 PSG4 TSPAN8 OGDHL PXDN MPZL3 ANXA6 DIO2 GABARAP DUS1L LGI3 MLPH HOXB9 ARMCX3 CACNA1G BAMBI RELB CCDC78 CTHRC1 ANO2 WNT5B ATOSB CLIC2 TOM1 PSMD11 CAMK2N2 MFNG RDX KLF9 MEIS1 OGFRL1 MME EPHX2 BHLHE41 SURF2 EPHB6 SLU7 VPS51 ZNF185 SNX29 MALL SYPL2 CD163L1 ARHGEF5 AOC2 NRCAM ANK2 MDGA1 DPH6 ZFPM2 FBXO32 FAM50B HTRA3 SLC38A3 NRXN2 DLGAP4 TUBGCP4 SLC2A10 TRPM2 CR2 NAV3 CEMIP2 VWCE C12orf76 GPA33 FIBCD1 KHDC1 SCAMP5 CCR10 MERTK PCDHB6 LPAR1 TCF7L2 SORBS1 TTLL3 SNX32 IFT81 MAP7D3 GNAQ MAGED1 CALU COL5A2 C1orf21 LENG8 MAL2 ZNF649 CHN1 EPHX1 PID1 RND3 CBR3 PAIP2B FAAP100 GOLGB1 B3GALNT1 LGSN VARS1 WNT5A ARMCX2 PRR35 HHIPL2 MIF4GD ANO4 GATA4 KCNQ2 BBS12 GLRX HOOK1 DYNLT2B LRRC20 PLLP SACK1H FNIP1 IL7 TTC3 EPOR CRIP2 SPAG5 GRB10 CLCN3 IL17RB NIBAN3 TEDC1 MDFI BAIAP3 UPK3B PSAP SATB2 NR4A2 WDR74 ATP6V1G1 F2RL2 BRSK2 HOXC13 SMPDL3B PPARA VAMP1 SYT5 FRY PRKCA SLC27A1 USP44 EFCAB6 CGB7 BST1 ARMH4 ATOSA TTLL11 NCOA3 MRPL12 MT2A TKTL1 COX11 DYNC1H1 INSIG2 MYT1 MDH1B CENPW DHRS4 APCDD1L FAM110C PARP10 GABBR2 PSMB10 MTFP1 HSPB8 CD302 DUT TRMT9B OTULINL TFEB IDUA MMD SCARB1 DEPP1 SIPA1 IFITM2 PCSK1 RAET1G HBP1 MMP28 EN2 HHIPL1 DUOX2 RNF144B NEDD4L POLR1G VSIG1 PM20D2 STARD4 PSME3 NR1D1 DRC11 TMOD2 THBS3 MT1A ARHGDIA ACYP2 LRP10 PCSK4 WWC3 MAP2 DENND6B CHRNB4 TNFRSF1B PHB1 NMI MYO5B ICAM1 ZNF695 SH2D3A RASSF7 SGSM1 LRRK1 TAPBP TLL2 TNIK SLC29A2 SDR16C5 NDRG4 CCDC85C BEX4 SPINT1 CHST8 PBXIP1 ITPR3 DAAM1 CHRD DDIAS DNAJC1 TMC6 CXCL2 UBXN10 KATNAL2 PDCD4 CTSO SCARF1 JAK1 ZNF248 CDH3 DOCK1 B4GALNT4 PDGFA RADX B3GALT1 DNM1 STON1 DHRS11 AGTR1 AUH KIF23 CACNA1D TERB1 H2AC14 CAV2 FAM43A ZNF596 IGIP EVPL YJEFN3 MFF SMURF2 F8 EDN1 ADGRV1 EIF1 MAGEE1 FRMD6 PROCR ARHGEF35 TLCD3B NPTX2 EPHB3 IL1R1 TINAGL1 ZNF682 VPS9D1 JUND KLF4 MPC1 MYEOV SATB1 FANCF NOTCH3 FGF11 CLHC1 CMTM8 CRTC1 NYNRIN PGAP4 GALNT6 KLF5 VAMP5 RALGDS PLXNA3 CSAD GNAL P4HA3 CCN1 GSTO2 SHOC1 NHLRC1 ZNF528 ARSI SCAMP1 JPT1 CFAP57 RWDD1 WAS RCN2 ERC2 ANXA8L1 DIRAS1 LCP1 NCKAP5 TMEM231 OCLN TGFBR2 LGR4 TSPAN31 INHBA FZD6 MCEE ASF1A RAPGEFL1 TCEA2 KIAA0825 CCDC136 C1QL4 KDM6B PAX2 MID1 ACOXL CHDH CXCL16 CCNA1 LRP5 SMIM8 CPM ZNF350 DDR1 GET3 MAFK BGN HAS3 NEK3 CASS4 BLTP2 BARX2 GCH1 PKN3 SLC16A11 SCEL GLP2R MICALL2 ZSWIM8 BAG2 YPEL5 MAST1 HDDC2 ARHGEF16 TANC2 LPAR3 DNAL4 HMGCR CLDN1 ZEB1 TLCD1 LAG3 UACA ALDH1L2 SMIM24 KIAA0040 DEFB1 GATM ZKSCAN1 LGALS3BP COL17A1 PAK6 CTNNAL1 ZNF575 FBLN1 ADGRB2 CDKL3 ADAM8 IMMP2L HPS3 H1-2 TMED7-TICAM2 EIF2AK3 TSPYL1 TNIP1 TJP2 CALCB BDKRB2 PPCDC ETS1 MEST ADGRG2 IL1RAPL1 EPM2A TLR6 STC2 CECR2 HKDC1 SAR1A ROR2 MKNK2 MST1R C3 CLDN10 TCP11L2 SORL1 ELOVL2 FMNL2 DEPTOR MCAM PDGFRA ABHD17C ARNT ZNF43 ADAMTS2 LRRC34 TSPAN15 PLEKHM3 RBM47 TMEM263 ITIH4 TRIM14 SYTL2 SEC31B SLC2A8 LIMS2 NDUFAF4 ZFP14 CERT1 ZNF467 CDCP1 SPOCK2 ATP8B4 NFATC2 DAPK1 UBASH3B GOLGA2 MGST3 MPZL2 MRM1 PTGFRN TRIM52 NFIL3 NWD1 SARM1 FOSL1 CDH16 ATP7A HYI ANKRD24 P2RY6 GRK5 ZNF32 ST3GAL5 ZNF714 CRISPLD2 SCN9A FDXACB1 ADAMTS10 DGKA SNAI1 PSD2 RASL11A BMAL2 PITPNM3 PGM2L1 RHOU TAF1B AP3B2 CSF2 ANXA3 MAP1B KRT19

Column: pone.0234078.s005.xlsx-RNA_sequ-Name_1
Caption: (XLSX)  Click here for additional data file
Genes (1985): CDK20 TTC22 RAC2 ZSCAN12 SLC18B1 C12orf56 STRA6 COPG1 STXBP5 VAMP1 KLB LFNG FCHSD1 PRODH ROS1 CDC25A ZNF467 BST1 KIAA0825 ATP1A3 CPNE7 CXCL6 LAG3 WFDC2 RNF43 HTR1D FMO4 OASL SCNN1D GPR87 ZNF575 IRX3 TMEM150A ANLN PAPPA EPOP GPR132 CORO2B SMURF2 ADGRG1 CCNP PDGFRA SLIT2 CEP57L1 PROSER2 PXMP4 BRDT NEDD4L SYT14 DMRT2 OTUD1 ARHGAP4 SPTSSA USP12 TLE4 PLD1 SHANK2 PIGW LPXN CRLF1 CAPN12 COBL FBLN5 DNAAF11 DBP ST3GAL1 ZNF135 FGB GNA15 FOXRED2 ZNF503 CAT DISP3 TNFRSF1B ACTC1 NFE2L3 MTFR2 RHPN2 CMTM8 VWCE PIWIL4 NBEAL2 SHC2 GLS2 CBLC ZNF544 RPF2 YPEL3 CES3 SNAI1 COCH PTTG1IP FANK1 SPEG HTRA3 PARP2 CSTF2T SYP CDAN1 IFIT3 MANSC1 EPHB3 MRPL12 BET1 GAL3ST4 N4BP3 DNAJB2 KLF9 MLPH PCDHGA4 VWA2 CTAGE6 YIF1B BLTP2 CFB P4HA3 B3GALT1 PKP2 CACNG4 HMSD ACOT4 CASP4 PAWR MDH1B MRAS PRMT6 VAT1L TNFRSF11A ATF7IP2 HMGA2 SPOCK2 SYT11 BBS9 ST3GAL5 PPFIBP2 SCD5 RTKN2 CGB7 NRG4 HNF4G SPAG16 CNGA1 KLRF1 PLXND1 BCKDHA LRRC61 STAT4 PALM ECM1 SACK1B NEU4 EHD4 P2RY2 IGFALS DMRTA2 MAP1A GKN2 DSE ALDH8A1 MYO5C SHOC1 ZFPM2 CD59 OLFM2 UBXN10 MEST PAX2 RGS10 VXN DSC2 PAK1IP1 TRIB1 ABLIM3 IGFBP6 NALF2 ZNF418 PTPRH SNX14 FCRL6 CRIP2 SLC25A42 IFT81 DNAJA4 SLC35F4 EFHB ZBTB24 CSRP3 ERV3-1 PCYT2 MYT1 HAGHL CYP2S1 YJEFN3 MDGA1 DIRAS2 CTNNAL1 TNFRSF10D SLC37A4 CYTH4 WIPI1 C1QL4 ITIH4 ADAM23 ACSF2 AMIGO2 CCDC181 MTHFR ANXA1 C4orf33 SLC52A3 HMOX1 AXL SOX17 ASIC3 TNIK CLYBL MX1 GGT5 JAZF1 CD83 NDRG4 FAM43A PHF21B ENO3 SYNGR3 NUCB2 VSIG10L ABCA4 LRP5 PRSS22 KLRG2 PHYH CTTNBP2 EPAS1 CXCL14 WAS GUCY1A1 CRTC1 CALU ZNF385A H2AC7 ARMC12 HSPA4L SLC12A5 SNAP91 ANO9 GARIN1A PRUNE2 TMEM116 MGST3 TRIM14 CDS1 EPCAM SLC13A3 TLX2 TBX4 MATN2 STMN4 WIPF3 POLD1 TTK CGB8 PDE1B ALYREF COPB2 ACP7 SLC5A11 SYT12 SUSD2 ARL1 TBKBP1 KCNH6 PAOX HCN2 PCDHGB5 NXPH4 DAB2 AZU1 NFKBIZ YIPF5 DLGAP4 LTB ZNF425 RAB17 OSR1 OR2K2 OLFML2B MYO19 TSPAN31 RNF26 ZNF90 VTN SLC25A20 MCF2 RIMS2 FOSL1 DEPTOR AQP3 SPINK1 ARB2A UACA APOBEC3B ARFGAP1 TMCC2 TNNT1 ANKRD33B USP44 NSD2 AOPEP SEMA4B FAS LSR TTC21A BDH2 NR4A2 CMKLR2 MAP3K12 FYB1 SLC6A16 CAPG SEC31B RFFL PRSS27 PER3 CAVIN1 MEIS3 PLCB2 SHROOM3 KCTD14 ARHGEF35 CHRD MTO1 POFUT2 TXNIP ADAP2 SYT3 LINGO3 ZIC4 SLC13A5 ZC3H11D STC2 CEMIP FMNL1 SPNS2 GPC2 KRT81 SAT1 SARM1 LIN7B SYNCRIP IRF2BP2 H4C14 GAL3ST2 CXADR HNF1B HSD11B1L IFIT2 MZF1 ZNF358 UFM1 WDR97 TICAM2 NR2F1 LURAP1L RELB ZNF649 RFLNB PPFIA4 TXNDC5 TMT1B ABCA13 SLC9A9 GCNT3 ARMH1 ARHGAP29 SRA1 FTL FGFR3 KCNQ1 TES PHACTR1 LDLR ARMCX2 BUB1B MT1HL1 CFH PBXIP1 SEZ6L2 ZNF185 RGS19 CIMIP2C CHN1 KLF4 MRC2 ATP6V1G1 MAOA MISP KRT18 TM6SF2 SPINT2 DNAJC12 MBNL2 LAMA1 PRMT5 PARP10 HHIPL2 ITGB2 TRNP1 KCNQ5 MYEOV PMP22 RBPMS ACHE TMED7-TICAM2 LPCAT1 CTAGE8 S100A12 SLC7A5 TREM1 SLC43A1 ROR1 SLU7 OAS3 POLR1G DAAM1 LAMA2 CDC42EP2 L3MBTL4 STARD8 ST14 ARSJ HOXC13 NPTXR DNASE1L1 COG6 ALOXE3 PCDHB10 DENND10 NAP1L2 VPS9D1 PSG5 HLA-DMB ARL3 RNF32 KNDC1 SPATA31G1 POSTN SART1 CNTNAP1 ID3 TULP2 SCARB1 SUSD3 CALB2 EPHA1 FAM162B ME1 CYP26C1 IFNLR1 MAN2A2 MAP2K3 NEFM KRT19 ZNF506 LIMS2 SIK1 CRIP3 ITGB5 KASH5 GRAMD4 FKBP7 EPHX2 NSUN7 VARS1 LGI3 DMKN CACFD1 SPSB1 GALNT6 KCNG2 ANO4 ZNF671 TRAPPC2L ATP8B4 FUT7 JAKMIP1 NFE2 ZNF25 KATNAL2 MALL BCL2L11 TLCD3B ADAMTS9 LHPP ITGA7 SPTBN2 GLI3 RIOK1 RHOD PEAR1 FAM241A POU3F1 ZMYND10 MAFK CHST8 TLNRD1 PDE6B NFATC1 CXCL5 RBP7 SOX9 ZFP42 KLHL24 PHF21A TRANK1 PTOV1 CAPS LRRC27 UGT8 SYNPO2 STOM APOL6 COMP HLA-DMA HMGA1 FOS RASD2 CCDC154 FAM171A1 HROB ASF1A PAM DLEC1 GATA4 SPTBN4 KRCC1 SAMD9 LIPE APLP2 LAT2 RAC3 CFAP52 SLPI COL11A2 SLC29A4 OAT ONECUT2 CGN ZBED2 IL32 ZNF85 STON1 CRY1 CITED1 NEU1 ARHGAP12 RAMP1 SHOX2 CCNC TCF4 IFT20 BEND3 NFKBIE PIK3IP1 ARSI TERB1 MIB2 PAQR6 LAMB2 SLCO1B1 CORO6 DLX2 ZNF347 DNAL4 CCDC198 CGAS CDCA7L GRB7 WNT7B IDUA BCL2A1 ME3 CDH5 CPLX1 CAPN5 GSTM3 CENATAC COL13A1 TMEM231 TINAGL1 TRIM46 BAG2 MORN3 GAL MYO1D RAB31 NFIL3 MCF2L ZIC2 MCAM SLC6A11 TUBA1A FHL1 SMARCD3 LOC100996401 HECW2 GALNS YBX2 RARG RBM47 ARAP2 ADAM8 TSHZ1 PPARD ORC3 TRIM9 ST6GALNAC2 NR1D1 ITPKA ARHGAP20 TMEM91 PKP1 MAP2 AKR1C2 XRCC2 ADGRB2 ANKRD13A CNKSR1 SERPINB7 KCND1 AREG ARHGDIA ALDH3A2 DDIAS TMEM145 RASSF4 CADM1 SERINC2 PSMB8 CACNA1D ZAR1 DNAH1 PRR11 VSIG10 SSC5D ITGA6 AMPH CAPN11 PCSK4 VGF TPBG FAM156B IGFN1 TMEM59L SIGIRR HPDL TPM2 F3 SGK1 ALS2CL ZNF428 TNFAIP3 CASC3 RAET1G MUC22 XAGE1A TEF SUSD4 HOOK1 PRICKLE1 SYTL2 SYPL2 PGGHG TMEM44 FGFR2 SH3GL2 CLIC2 VLDLR FBLN1 TMSB4X GALNT15 CLDN15 CCDC85C RBM24 RAMP2 ETV4 TMEM33 CREB3L1 PCSK1N PCDHB13 ASB16 WDR4 SLC43A3 FGF2 ATP1B2 CPM LMNTD2 GLP2R DENND2D SATB1 CSGALNACT1 RAET1L CBR3 CLDN10 BFSP1 SIAE COG3 SNX32 CKB ATP2A3 CHRNA5 MUC1 PDCD4 IGFBP5 LMO3 KCP DMRTC1 KISS1 DSP SPTB TTF2 ZNF613 ZFP2 CACNA2D4 SHISAL2A ZNF396 ZCCHC24 FUT1 SLC1A1 CCNA1 KLHL5 P2RY6 IQCN POM121L2 ICAM1 ZNF100 H2AC18 PIGS YIPF2 LMO7 GCHFR KCNQ2 TRIM6 PAPSS2 NLE1 MANEA THEMIS2 ZNF165 KRT16 LITAF RBM11 KCNN1 IQSEC2 XAGE1B TIAM2 TSNARE1 ACYP2 LRCH2 NID2 DRC11 HPS3 PDGFRL CCDC174 BMAL1 AKNA PDLIM2 RTN4RL2 COL6A2 PLIN2 HLF PXDN ZEB2 IFITM2 EPHA2 LOC728392 ZNF518B ADAMTS14 FBP1 PSMD11 PKHD1L1 BDKRB1 PDXDC1 C1R ADRB2 GRB14 ATL1 MICB CIB4 PCDHB6 APOBEC3A SNTN ZNF860 PGLS PPM1N FAM110C PLAAT3 TSPAN8 COL5A2 BRSK1 PLEKHG6 PRMT3 HHIPL1 UGDH LCN2 CFAP299 OXCT2 ALDH1L2 SQOR SLAIN1 WSCD1 COL2A1 LENG8 TPST1 MCM9 GZF1 TRMT61A CDHR4 GMPPA PDGFA MMP28 PSAP RTKN CHDH ACSM3 TMEM220 ATP8B1 RHCE MFF RNF144B HS1BP3 BMP1 UPP1 RUMY2 IGSF23 TNXB NTNG2 ANKRD1 HSD17B6 CTSD SPATA17 HOXC4 DUT ZNF404 TSPYL2 IL1RAP EPS8L2 KIF18B RCSD1 CCN2 EREG PCDHA3 LYL1 JCAD BEGAIN HIF3A STKLD1 MAP10 YOD1 CLU WDR1 ZNF730 KRTAP2-1 COL16A1 GOLGA2 RAB34 CMPK2 CEBPD SLC38A3 SFN KIAA0040 TNK1 ITGB4 NRCAM LHX2 UBE2J1 RASGRF2 NWD1 GLIPR1 TCEA2 ARMCX1 GAA REN PLCB4 DUSP16 ACBD4 LOXL2 HSH2D SAMD9L LAMB3 AK5 ANXA8L1 PDGFB EML6 BTD ZNF32 ZNF560 SAA2 EFNB2 NDUFB7 MAGED4 GNG7 JUP LTBP4 COL6A1 YPEL5 NOD2 AIM2 BHLHE41 SUPT16H DLL1 INA PDZD2 TCN2 TLE2 CALHM2 CD177 SLC2A1 EFNA2 VAV1 CGB5 PATJ IL6 TCTN1 NIM1K ADAMTS1 PKP3 ENDOD1 ADHFE1 KDELR3 BNC1 MXD3 SH3BGRL3 SH3BP5 PTPRU TBC1D30 MAP2K6 CRISPLD2 PARP3 PRDM5 TM4SF18 GABARAP L1CAM TNFRSF10C ANKRD2 ADCY5 NCKAP5 FBXW10B RARB HACD1 GTF3C6 DHX58 UBXN11 SEL1L3 PPM1M OCEL1 ZNF596 SSBP2 LRRC20 SPINT1 MSH4 FAAP100 C1orf21 ROR2 SEC24D SLC45A1 ASAP2 LRRC23 AMIGO3 HYLS1 COASY CREBRF ZNF711 MMP19 TARBP1 MAPK8IP1 HOXB9 KNSTRN FMO5 BCAR3 PCOLCE PAK6 C11orf68 F2R CCDC136 SERPINB3 ZNF695 IL33R RASA4 ALCAM PLCD4 HPS1 RTN1 TM4SF1 PLA2G4C GMDS GTF2A1L WNT5B FZD3 ADAMTS6 OSBPL5 PLSCR4 CASP10 ATP6V1B1 BAIAP3 SPAG7 ADAMTS10 TCEAL9 FGF11 IFIH1 EHD3 MAN1C1 SNAP25 SPAG9 MAGEH1 PRC1 KCTD19 FRY EEF1A2 KRT12 CENPW ZNF677 CARD6 TMC5 GPX1 SDR42E1 CACNA1H RASGEF1C PCBP3 IPO4 SIGMAR1 MERTK TLL2 SEMA6C CA11 GSDME STAC3 H2BC12 TRIM74 MMP9 PRDM13 PTPN20 B4GALNT4 ISG15 MKNK2 NPIPB6 PNP CXCL3 EIF2AK3 FANCI ZNF862 PTGR1 GPRC5B H2AC19 AKR1C3 TMEM45A EPHA4 VEGFC GALNT3 TRMT9B PLPP5 SH2D3A FUT5 TTLL3 ABHD15 MLLT11 IER3IP1 PLBD1 FSTL3 TUBE1 SLFN12 FANCE AQP11 APBB2 GPR37L1 ABTB1 BHLHE40 IL15RA CXCL8 TSPAN7 B3GNT9 CSPG4 DUOX1 AHRR CLEC4F NCKAP5L SVIP ICAM5 DOC2A DHRS11 RNF182 LGALS3BP SERPINB4 MARCKSL1 CLDN11 ARHGEF26 GFI1B CPAMD8 BARHL2 PIGZ CCL20 MIA3 TTLL1 IKZF3 BMP6 OSBPL2 KIR2DL4 BIRC5 SAMD11 FAM184A C1QTNF6 ADARB1 EBF4 TUBGCP4 SPMIP5 NTN4 FURIN PDZD4 NRBP2 KCNE3 TUBB3 ZFP3 ULBP2 PITPNM3 MMP1 ARMCX3 SFR1 PDCD2L MOB3B SCN9A TSPAN15 ZNF493 SLC27A1 CFAP96 VSIR EXD3 RHBDF2 PARD6A MEGF6 FLRT3 MCEE PROCR DIRAS1 PROS1 GOLM1 NLRP3 RPS6KL1 SERTAD4 LOXL1 COL21A1 EI24 NCF1 GABRD PDE6G CDKN1A RHOV FRAS1 TAP1 PCSK1 FJX1 PCDH1 TK1 PLA2G6 GTF2IRD2 PEX11G SPAG1 SACK1H FIBCD1 BIRC2 MELTF CALCOCO1 ERMP1 CAVIN2 CXXC5 PTPN6 SLC6A8 IL7 C12orf76 TREML4 ORAI2 HS3ST1 HS3ST3B1 SELENOM NCAPD3 DYNC1H1 UBASH3B TERT RASA4B CENPQ BCO1 COA4 RNF212 UNC5B DIP2C XK CHL1 MAGEE1 LOC101927180 CD6 SLC2A10 SH3YL1 HBP1 CFLAR RCN3 MOSPD3 VAMP8 HRK TRPM2 PLSCR2 SLC44A2 PABPC4L IL18 ATG5 SLC2A9 WDR43 CYP27A1 RTN2 SERPINA1 PGAP4 TMEM74B JUND CHRNB4 SLC16A11 SLCO4C1 GHDC AARSD1 STAP2 CCNB2 LGSN MREG PLEKHA7 CACNB3 HBEGF MYOZ2 CPZ SEC13 CFAP43 FAM135A PTGER4 GSDMD ABHD17C ADGRF4 OAS1 FAM114A1 LRGUK CPT1C AFF3 ZFYVE28 C14orf93 ATP9B SNAI2 CFAP44 BMP7 C16orf86 ENTREP2 ACTBL2 TUBGCP5 STAM TTC3 WHRN PRR5-ARHGAP8 MRTFA RP1 C19orf33 GAS7 ZNF93 CASP7 HBA2 PALMD PERM1 SERINC4 OVOL2 CFAP410 GNAL WNT9A ING4 IL11RA MOSPD1 BOP1 KRT34 NPR1 TKTL1 PCSK9 FGF19 CDC42BPG SLC29A1 KLHDC8B BRSK2 ARHGEF16 CDKL3 WBP2NL SORD MAP7 ADGRB1 ZNF117 MGLL EVPL NICN1 OSBPL10 LGALS8 REEP6 SSH3 ST8SIA6 NKAIN1 MAGED1 SLCO1B3 SLC29A2 APLP1 TCFL5 ISYNA1 BCO2 GDPD3 TGIF1 ZDHHC18 LPAR2 OR2A7 FNBP1 CHAC2 HES1 RFC3 ANKRD62 GSDMB PON3 SDK2 KLHL10 ERAP2 EFHD1 LYPD5 AKR1C1 SDC2 OIP5 ACOXL TFEB GLI4 GABBR2 VWDE WWC1 GRK4 SMOC1 MAST1 ZNF737 ARHGEF5 TVP23C-CDRT4 CYRIA TNIP1 MXI1 UNC5A B3GALNT1 CELF2 INSYN2A ANK3 ADAP1 PDGFC SH3TC1 CARD11 COL9A2 FKBP10 PLEK2 RYR1 RMDN2 PTGFRN LRRC71 SPAG5 DLX4 ARNT2 VASN PLAU EFHD2 BICC1 RGL3 BICDL1 ZNF350 TMEM223 GET3 PGCKA1 DPYD DNAJB5 HYOU1 CNTFR TAP2 DPYSL4 SURF2 SOX5 DENND6B MPZL3 ARHGEF25 CYP2C8 SPNS3 CCN1 CDYL2 ATP10A SH3BGRL TMPRSS3 RND3 ULK1 GDAP1L1 EN2 ARL14 EPHX1 SLC16A5 STAT5A DPP4 HOXB8 ZNF883 TMEM98 LZTFL1 OSCP1 ADAMTS13 ZNF878 ZNF512 TMEM200C CBX5 CATSPERT HOXD10 BNC2 BBOF1 RPS6KA5 RIOX1 PID1 LAMC2 ARHGEF3 TMEM8B DUSP5 LOC102724197 LAT KCNH3 RCE1 CCNG2 FAM50B BLM SLCO4A1 BDKRB2 CHRNB1 DNER CATSPERG EDN1 BTC NCEH1 EFR3B SLC1A3 ZHX2 FGF9 BBC3 GEM EFCAB6 MANBA DUSP8 IL15 CTSK APCDD1L PLXNA3 GOLGA3 IRAK2 AGT C5 SHISAL2B PPCDC MFAP2 LRRC36 EFTUD2 HDDC2 CYBRD1 TRIP13 KAZALD1 CLHC1 CHST9 ST3GAL6 CYP17A1 BIRC3 IL12RB2 RPS6KB2 SMIM22 CABP1 ZNF367 DYNC2I1 RNF217 SDR16C5 ACOT8 SMIM14 GCM2 NOTCH3 WBP1 PPFIA2 DENND2B C6orf132 HKDC1 JPT1 SEC14L4 ARHGAP24 CLDN3 HELZ2 GPR173 AK8 SNTG2 ELOVL2 TRIL IL18R1 PLPPR2 SLC67A1 DEPDC1 SRR KCNQ3 KLC3 GLRX GLMP MXD4 DDX39B DUSP10 LYRM2 SAT2 TRAF4 DMPK BEND4 KYNU HK2 CFAP161 PDGFRB ALX4 ANKRD31 CORO1C ENPP5 ADAMTSL4 STARD10 MDFI TRIB2 LCP1 LASP1 DLAT GDI1 TMEM97 DKKL1 CAV1 PSMB9 ARMCX6 ELL3 GLDC CXCL1 ANXA3 TFAP2C ZNF300 GALC AJUBA TMEM123 CLIC3 MTNR1A DTD2 PDE4B YDJC FBXO24 SHISA4 FLII THBD TRIM59 DMC1 STAC2 IGFBP2 OCA2 ZSWIM8 TDP1 PLK2 SBSN PPP1R1C KCNK5 PCDHGA7 GSTO2 OAS2 COL17A1 MRNIP CDH3 TMC6 CTXN1 TMEM31 GCNT1 STING1 MX2 RHBDL2 ASMTL TRPM4 KIF23 SEMA5A EPHB6 CEP89 CAMK4 FEZ1 CAV2 FAM228B ANXA8 FMNL2 LRRC34 CXCL2 PPP1R14A OCLN FOXP1 MYO3A IGIP HSF4 PSMB10 STYK1 ATP2A1 FZD6 CACNG7 IER3 ANKRD24 MICALL2 RAB11FIP4 NYAP1 CCDC85A OBSL1 OGDHL CHRNA9 ODC1 OVGP1 RAB18 SPOCK1 EPN3 CXCL16 CYP4V2 CEL ID2 IFITM10 MAGED2 NDNF RASL11A PREX1 HEATR4 SH3RF2 ATOSB MOCOS MBOAT1 HMGCL TBC1D8B CABLES1 STON1-GTF2A1L THBS3 SIPA1L2 MYO5B CLDN23 DNAJC15 RAB3IP FDXACB1 MAPRE3 ANKRD6 PREP CLDN1 LZTS3 PRKCH ALDH2 CCDC74B H2BC5 ITGAX MAPT NRXN2 SYT13 DISP1 CCN5 CACNA1G SUSD5 HSD17B14 SSBP3 ARMH4 TSTD3P BCL11A TMEM62 KCNG1 TMEM151B BMERB1 PBX1 NUDT7 RIGI TJP2 NFKB2 KCNB1 IRS1 RIBC2 HOXA11 SMTNL2 RBP1 ARHGAP18 MMP11 EPHX4 OSBPL6 CREG1 TBC1D17 GTF2IRD1 ZNF83 OR4F3 FEN1 H1-2 CDC6 POU6F1 POLR1H TOM1 CCNL2 IQANK1 IL17RB CD36 NFKB1 SCEL KIF26A BAMBI PRB3 TMEM263 NLRC5 ANXA6 GSDMC CFAP74 SNAPC1 CDKN1C AAMDC GPM6A HSPB1 CHMP4C LPAR1 RDM1 TOB1 ARAP3 TMSB15A KLF5 EPB41L2 CTSA ADRA2C INSC AMT PM20D2 GJB3 H2AC6 CLCN1 IL16 CTSO CEBPB DIS3L PLEKHA2 HAUS2 SPACA6 TMEM151A H3C2 UAP1 HMGCR DDX60 COL5A1 PDE9A RAPGEFL1 CCDC92 SEMA7A CLPTM1L SLC25A19 NPTX2 SFXN2 IL21R SYNGR4 DTX3 DCLK2 MMS22L SOWAHB SLC16A3 KCND3 CSAD PLD3 SH3BP1 GATM CAMK2N2 CD22 SLC4A3 LXN ADGRA2 GAD2 IDH1 DPAGT1 NNMT CYP4F11 GSTT2B YPEL4 RBM20 KCNJ8 BAIAP2L2 ZFP36 COMTD1 PSD2 TIPE3 AKAP1 LGR4 PNMA2 VSTM1 RASGEF1A ST6GALNAC6 ZNF22 GTF2IRD2B CDHR1 CD70 FRAT1 MME RASSF6 SEMA3B RABAC1 PDE4C NUPR1 ATOSA NT5E NXN ADAMTS2 IER5L PAICS MT1A PTPRO POPDC3 TENM3 DEPP1 NPB DAPK1 ADRA1D EGLN3 BMP3 SCN1B LHFPL2 GNAI1 DYNLT2B SELENBP1 RSRP1 STEAP1 LY9 GATA3 TAF1B KALRN MST1R PIK3C2B MRM1 SERPINB9 BBS12 COL8A1 SGPP2 TGFA DDIT4 SCAMP5 UVRAG OGFRL1 FRMD6 PLCH1 SNX22 SMPDL3B IFI16 DCST2 DLG4 EPOR DIO2 RALGDS LAMB1 CCDC183 LARGE2 PRSS3 MAL2 PIP4P2 SYT15 TMEM143 ZCWPW1 IFITM3 G0S2 PODNL1 ZNF486 CLMP LYAR WDR76 GRK5 METTL3 INS-IGF2 B4GALNT3 CFHR1 CPA4 NIPAL1 NDUFAF4 TLE6 CDH1 RHOB MAP7D3 BCL2 HDAC5 TMEM214 OPRL1 GSN NPHP1 ESRP2 ATAD5 FFAR4 ABCF1 NFKBIA ZC3H12A PDLIM3 TMEM132B RUMY1 RUMY4 B3GNT3 LRP10 ZNF423 SPSB3 PCSK5 CD274 GXYLT2 BCL6 VEPH1 TESMIN C3 BEX4 ERO1A FSTL1 IL24 PALS1 LRATD2 NFASC BMAL2 TCN1 LAP3 TSNAXIP1 NPR3 ANO2 TSPAN9 MECOM HCFC1R1 TIPIN GKN1 LLGL2 SMPD2 POF1B PLAAT2 ELMO1 NAGS UAP1L1 SLC34A2 KIFC1 PCMTD2 COQ3 MT2A CARNS1 FBXO32 TSTD1 BYSL AVIL TNFRSF10A NAGK INHBA PLA2R1 THSD1 MAPK13 CDH15 ZBTB1 P2RX6 PYCARD QSOX1 RHOU PHLDA3 TFPI2 LETM2 ICAM4 DEFB134 PNPLA7 APBB3 BLVRB C6orf141 DGKA CDV3 CA8 RCN2 PPFIA3 SOCS6 PSME3 SLC22A4 MPRIP DPYSL5 LRRN4 CA2 CACNG6 SRSF12 MBD5 PKD1L2 GRPEL1 GPRC5C PRSS16 MAGED4B ERVMER34-1 GNG11 TEX11 DOCK11 THNSL1 ARHGDIB GCH1 WDR74 SH2D5 MT3

Column: pone.0234078.s005.xlsx-RNA_sequ-Name_2
Caption: (XLSX)  Click here for additional data file
Genes (45): FYB1 MCF2 NCF2 CFAP61 RNF183 MAL2 CD79A CUX2 ASGR2 C20orf141 TP63 RNF112 DUSP6 EREG COL9A2 C3orf70 PTGDR2 ARHGAP30 ELMO1 EDN1 SEMA5A ZNF99 TBXAS1 CD226 ALOX15 PNMA3 CCNP TREML4 IL34 ENTPD1 PRSS8 OR4F3 PIK3C2G BST2 SPMIP10 LMOD1 SLC38A3 SHBG GCM2 LRG1 CYP1A2 SOX5 SYTL5 TTC34 RAMP2
